Source: Rummagene, which extracts columns of genes from supplementary tables. Genes are given as human symbols even where the study used another organism, and not in the table's order.

Genes (13): ANK3, ARL13B, COL3A1, CREBBP, ESCO2, MCEE, NBAS, PPP2R5D, PROKR2, UBA5, UPB1, WFS1, YME1L1
Column: BMRI2021-6661860.nxml--Gene
Caption: Trio-WES revealed 13 variants (**Table 1**)  13 variants in whole exome sequencing that were remaining after bioinformatic filteringPPP2R5DCREBBPPROKR2UBA5YME1L1NBASARL13BANK3MCEEUPB1COL3A1WFS1ESCO2

Paper: PMC7895568
